Paper: PMC5664102
Source: Rummagene, which extracts columns of genes from supplementary tables. Genes are given as human symbols even where the study used another organism, and not in the table's order.

Column: genes-08-00252.nxml--Ensembl_ID
Caption: in testing procedure, a subset of candidate genes remained; these genes are provided in **Table 4**  Inferred co-regeneration genes for paired tissuesENSP00000231572GHRAMBNPTCH1ENSP00000317272RXRAGLI1ENSP00000295731METJAK2ENSP00000360483RARSHDAC1NUP153GCGCCND1SMAD3MYOD1ENSP00000250003PTPN11
Genes (15): AMBN, CCND1, RARS1, MET, GHR, HDAC1, GLI1, GCG, PTPN11, RXRA, MYOD1, NUP153, SMAD3, JAK2, PTCH1
